Paper: PMC8584086
Source: Rummagene, which extracts columns of genes from supplementary tables. Genes are given as human symbols even where the study used another organism, and not in the table's order.

Column: ijms-22-11683.nxml--Marker
Caption: with ligands of GPR17, the immunolabelling of GPR17 and characteristic cell makers was performed (**Table 2**)  Expression of GPR17 in organotypic slice co-culturesIba1GFAPTHNeuNβIII-TubulinNFLNG2O4CNPaseMBP
Genes (6): CNP, CSPG4, GFAP, MBP, NEFL, TH
